Paper: PMC12652659
Source: Rummagene, which extracts columns of genes from supplementary tables. Genes are given as human symbols even where the study used another organism, and not in the table's order.

Column: genes-16-01336.nxml-Table_2-Gene
Genes (16): ADAMTS13, F10, F12, F13A1, F13B, F5, F8, FGG, KNG1, PIGA, PLG, PROC, SERPIND1, SERPINE1, THBD, VWF

Column: genes-16-01336.nxml-Table_3-Gene
Genes (8): ACVRL1, BMPR2, ENG, GDF2, KDR, RASA1, RNF213, SOX17
